Gene lists read by software from the paper's tables and supplementary files (Rummagene). Names were converted to human gene symbols, whatever the organism studied; row order is not kept.

Genes (17): ABCB1 ABCB11 ABCB4 ABCC2 ABCG2 AFP ALB ALPL ATP8B1 CRP LDLR PIGR PLG SERPINA1 SLC10A1 SLC4A2 TF
Column: JCB_201903090.nxml--Gene
Caption: surface proteins, channels, and receptors (a small selection of such proteins is shown in **Table 1**)  Selected secreted and membrane-localized proteins of the hepatocyteSecreted proteinsALBAFPTFPLGSERPINA1CRPBasolateral (sinusoidal) membrane proteinsLDLRVariousTFRC/TFR2SLC10A1SLCO1B1/3PIGRASGR1/2Apical (canalicular) membrane proteinsABCB4ABCB11ATP8B1ABCG5/8SLC4A2ALPLABCB1ABCC2ABCG2

Paper: PMC6605791
